Paper: PMC9960773
Gene lists read by software from the paper's tables and supplementary files (Rummagene). Names were converted to human gene symbols, whatever the organism studied; row order is not kept.

Column: molecules-28-01874.nxml--Unnamed_0
Caption: mRNA quantification was assessed using RT-qPCR as described [55]. The primer sequence is in **Table 1**  Primer sequences used for quantitative real-time PCR analysisGAPDHCLOCKBMAL1PER1PER2CRY1CRY2
Genes (7): GAPDH, BMAL1, CRY1, CRY2, PER1, PER2, CLOCK
